Paper: PMC7469951
Gene lists read by software from the paper's tables and supplementary files (Rummagene). Names were converted to human gene symbols, whatever the organism studied; row order is not kept.

Column: v1.xml-Table_1-Target
Genes (14): ADAM10, FOXC1, FOXP1, GIT1, IGF1R, LAMB3, MTDH, NF1, PDPN, PRKCE, SOCS1, TAGLN2, TWIST1, WWOX

Column: v1.xml-Table_2-Mutation_Number_Rank
Genes (25): ABL2, AXL, CDKN2A, COL16A1, COL1A1, EGF, EGFR, FN1, HGF, IGF1R, ITGB1, NF1, NOTCH1, NOTCH2, NOTCH3, PIK3CA, PIK3CG, PIK3R1, RAC1, ROCK2, THBS1, TLN1, TLR4, ZEB1, ZEB2

Column: v1.xml-Table_2-Unnamed_4
Genes (25): ABL1, CLDN1, CTTN, EGFR, EPO, FOSL1, GDNF, IGF2BP3, LPAR1, LPAR5, MMP9, MTDH, PIK3CA, PIK3CB, PIK3CG, PLCG1, PTK2, RAC1, SNAI1, SNAI2, SRC, TLR4, TWIST1, VAV2, WNT5B
